Paper: PMC12398285
Gene lists read by software from the paper's tables and supplementary files (Rummagene). Names were converted to human gene symbols, whatever the organism studied; row order is not kept.

Column: peerj-13-19890-s001.xlsx-Supplementary_Table_1-Table_S1_Complete_list_of_179_lymphangiogenesis-related_genes_L-RGs_retrieved_from_MSigDB_database
Genes (178): NR2F2, ITGA5, PFKFB3, ARF6, PIK3R1, ELAVL1, BACH1, LCN2, CCN2, TBL1XR1, MTOR, NES, CEBPD, PTPN14, AKIP1, NKX2-1, MCAM, TNFRSF6B, GATA2, MAPK14, TGFB1, ADAMTS2, MACC1, CD24, HGF, NRP1, GRB2, SERPINA4, TIE1, AKT1, RSPO2, PTGER1, PDGFB, SMAD4, NRP2, ITGA1, CDH1, RPS6KA1, ITGA9, SULF2, KDR, COL1A2, RIOX2, NFATC1, SHC1, JUN, IL4, LPAR3, IGF1, NKX3-1, JPT1, TNFSF15, CCL19, AREG, TWIST1, F2RL1, FOXP3, CXCL5, PTGS2, EPHA2, CLEC14A, CPT1A, BDNF, TYMP, VEGFB, SYCP3, ADAMTS3, TGFBR1, ITGA6, FLT4, S1PR1, NOTCH1, HOXD10, MMP2, PROX1, VASH1, SOS1, TIAM1, CTNNB1, FGFR3, ID2, TNF, SERPINE1, FN1, HMGB1, GSK3B, HIF1A, CCL5, APLN, SCARA5, STAT3, IL1A, CXCL12, CSF2, FLT1, ITGA2, EPAS1, SOX18, IL24, BCL2, FOXC2, NTRK2, CRK, MAPK1, COL1A1, VEGFD, IL6, CCBE1, SPARC, MET, ACVRL1, EMILIN1, GHR, NFKB1, TEK, SEMA4D, CXCR4, SIX1, IRS1, HPSE, MAFB, MMP9, LOXL2, CDKN2A, IGFBP1, VEGFA, ADM, PLA2G2A, BMPR2, MTA1, ITGB1, NGF, ITGA4, SEMA7A, PDPN, IL1B, SERPINE2, TNFRSF1A, CEACAM1, LGALS8, ACVR2B, EGR1, RETN, PAPSS1, GH1, LTBR, FOXK1, CD9, CD44, EIF4E, MAPK3, VEGFC, SIRT2, ADAMTS1, CYP26B1, FGF2, CREB1, LAMC2, TBK1, PGF, LPAR1, MAPK11, MAP2K4, LMO2, SMARCA4, NOX4, PLA2G10, ZIC2, PIK3CA, LEP, NOS2, PPP3CB, ERBB2, LYVE1, FOXC1, CCL21, CCR7, POSTN

Column: peerj-13-19890-s004.xlsx-Supplementary_Table_4-Table_S4_Proportional_hazards_assumption_test_results_for_109_candidate_genes_98_met_PH_assumption
Genes (97): SOX18, IL1B, PROX1, TYMP, MMP9, KDR, EGR1, CXCL12, ITGB1, FOXP3, NES, CDKN2A, ADAMTS3, ITGA1, GRB2, PTPN14, FN1, ADAMTS1, LOXL2, LEP, CCBE1, CD24, MAPK11, POSTN, FLT4, CCL5, SOS1, CYP26B1, PTGER1, PIK3R1, VEGFD, SERPINE1, COL1A1, CLEC14A, AKT1, MET, CEBPD, TBL1XR1, EMILIN1, RPS6KA1, IGF1, CCL19, CDH1, CD9, SULF2, HGF, TNF, PFKFB3, MCAM, CCR7, FGF2, TGFB1, PTGS2, SCARA5, EPAS1, LAMC2, JUN, TWIST1, ERBB2, ZIC2, TIE1, FLT1, ITGA4, LYVE1, SEMA4D, COL1A2, SEMA7A, IL6, ITGA6, PLA2G2A, ARF6, PPP3CB, LMO2, IGFBP1, ELAVL1, SMARCA4, CCL21, SERPINE2, ITGA9, NTRK2, RETN, ACVRL1, LCN2, RSPO2, HOXD10, FGFR3, NRP1, S1PR1, NGF, JPT1, VEGFB, TIAM1, EPHA2, CXCR4, PIK3CA, VEGFC, HPSE
